Gene lists read by software from the paper's tables and supplementary files (Rummagene). Names were converted to human gene symbols, whatever the organism studied; row order is not kept.

Genes (17): ABCA12, ABL1, ABL2, ACTR5, AKT1, ALK, ANK3, ARID1A, ARID2, ASXL1, ATM, ATRX, BCL2, BCL6, BCOR, BIRC3, TNFSF13B
Column: pnas.2416121122.sapp.pdf-0-Unnamed_0

Genes (16): BRAF, CALR, CARD11, CBL, CCND1, CCND3, CD101, CDC27, CDK4, CDKN2A, CDKN2B, CEBPA, CHD1, CRBN, CREBBP, IL3RA
Column: pnas.2416121122.sapp.pdf-0-Unnamed_1

Genes (17): CRLF2, CSF1R, CSF3R, CUX1, CXCL12, CXCR4, CYLD, DDB1, DDX18, DDX3X, DIS3, DNM2, DNMT1, DNMT3A, EBF1, ECT2L, EED
Column: pnas.2416121122.sapp.pdf-0-Unnamed_2

Genes (17): PRMT5, PRPF40B, PTEN, PTPN11, RAD21, RB1, RELN, RHOA, ROS1, RUNX1, RUNX2, SAMHD1, SETBP1, SETD2, SF1, SF3A1, SPI1
Column: pnas.2416121122.sapp.pdf-0-Unnamed_3

Genes (13): SF3B1, SH2B3, SOCS1, SOX4, SRSF2, STAG1, STAG2, STAT3, SUZ12, SYK, TAL1, TCF3, TET1
Column: pnas.2416121122.sapp.pdf-0-Unnamed_4

Genes (12): NSD2, TET2, TLX3, TNFAIP3, TP53, TRAF3, U2AF1, UBA2, WT1, XPO1, ZEB2, ZRSR2
Column: pnas.2416121122.sapp.pdf-0-Unnamed_5

Paper: PMC11892618
